Source: Rummagene, which extracts columns of genes from supplementary tables. Genes are given as human symbols even where the study used another organism, and not in the table's order.

Genes (5): AKT1 CD274 IL6 MMP9 TNF
Column: fphar-16-1546062.nxml-TABLE_6-Target

Paper: PMC11850312
